Source: Rummagene, which extracts columns of genes from supplementary tables. Genes are given as human symbols even where the study used another organism, and not in the table's order.

Genes (25): KLRD1, SH2D1B, CD3D, EOMES, PRF1, NKG7, KLRK1, KLRG1, CD8A, TBX21, CCL5, KLRC2, KLRC3, GZMA, FASLG, KLRF1, KLRC1, GZMH, GNLY, GZMB, TGFBR3, XCL1, CXCR6, GZMK, KLRB1
Column: Table_7.XLSX-genemania-interactions-Gene_1
Caption: Click here for additional data file

Genes (25): KLRC3, CD3D, SH2D1B, GNLY, GZMB, KLRC4, GZMK, CCL5, KLRB1, PRF1, CD8A, CXCR6, NKG7, GZMA, KLRG1, TGFBR3, KLRF1, KLRC1, KLRD1, TBX21, KLRC2, GZMH, FASLG, KLRK1, EOMES
Column: Table_7.XLSX-genemania-interactions-Gene_2
Caption: Click here for additional data file

Genes (7): TGFBR3, SMAD7, NKG7, KLRD1, TBX21, GZMA, KLRC4
Column: Table_7.XLSX-gene_immune_cells_correlation-gene
Caption: Click here for additional data file

Genes (72): KLRD1, CACNA2D2, PHLDB2, CHST12, PTGDR, ADGRG1, IFNG, KIF21A, RAP2A, F2R, EOMES, ENPP4, CMC1, YES1, TGFBR3, JAKMIP2, ITPRIPL1, SMAD7, MYBL1, TOX, XCL1, SYTL2, KLRC4, YPEL1, AGAP1, FEZ1, ADRB2, POFUT4, MATK, HOPX, PRF1, TFDP2, SLAMF7, GZMB, RUNX3, S1PR5, PRR5L, SAMD3, FASLG, GZMA, HEG1, RAB29, ABCB1, TLR3, GFI1, KLRF1, CCL5, GNLY, LGR6, KLRB1, PRSS23, NKG7, AUTS2, CEP78, ELOVL6, GZMM, MYO6, PROCR, FGFBP2, KLRG1, ZNF600, CX3CR1, ENPP5, PDGFD, ADGRG5, CCL4, APOBEC3G, IL2RB, DTHD1, USP28, TBX21, C1orf21
Column: Table_5.XLSX-black_module_HubGenes_list-Unnamed_1
Caption: Click here for additional data file

Genes (50): IL4R, PF4V1, MCEMP1, IL1R2, VNN1, GGTA1, GZMA, CR1, LOC400499, KLRC3, NCF4, FOLR3, HP, SLPI, P2RY12, KRT23, KLRD1, KLRF1, MGAM, MMD, PRF1, PLBD1, SMIM1, TLR5, TDRD9, HCAR3, ANXA3, AQP9, PI3, MMP9, TMEM45A, SMAD7, AKR1C3, TGFBR3, GNLY, S100A12, KLRC4, TBX21, FGFBP2, DSC2, GZMB, SULT1B1, NFIL3, ADM, RPS11, KLRB1, GLT1D1, NOG, NKG7, ACSL1
Column: Table_3.XLSX-Sheet1-Gene
Caption: Click here for additional data file

Genes (22): TLR5, AKR1C3, NCF4, RPS11, MGAM, SMAD7, AQP9, DSC2, SULT1B1, TDRD9, PRF1, ANXA3, CR1, TBX21, PI3, KLRD1, P2RY12, ACSL1, TGFBR3, S100A12, FOLR3, PF4V1
Column: Table_1.XLSX-GO_MF_enrich-geneID
Caption: GO–BP category, and detailed results for the CC and MF categories are shown in **Supplementary Table 1**  Click here for additional data file

Genes (12): TBX21, GNLY, SMAD7, KLRC4, KLRD1, GZMB, GZMA, PRF1, TGFBR3, FGFBP2, NKG7, KLRF1
Column: Table_6.XLSX-DEGs_WGCNA_overlap-KLRB1
Caption: Click here for additional data file

Genes (363): TNFSF8, RGL3, ITSN1, GHRL, STAM, RIPK4, LRRC2, OR52K1, NFXL1, PARP12, TGM3, ALOX5AP, EDAR, BEND7, PTS, PPFIBP2, CACNB4, HKDC1, TMEM268, CMTM8, LRRC8B, RGPD2, PDE9A, LILRB5, PARP14, FHIT, ARPP21, IFIT5, BEGAIN, YPEL2, ZBP1, PRKCA, RPS6KA5, SULF2, TMEM63A, ISG15, PWP2, SNED1, OPLAH, CASS4, SYAP1, LHX4, LGMN, CACNA1I, OR52H1, LMTK2, OXER1, CCDC7, SLFN14, ARID3C, XAF1, RSAD2, WDFY4, SYTL3, GFPT2, LDLRAD4, PHACTR1, CMPK2, SH3RF3, HIF1A, OASL, GPX3, RGPD1, OAS3, CCDC57, SRGAP2, FRMD4B, NRXN1, TCF7, TKTL1, PER1, IFI6, ANGPT1, TP53INP2, OXNAD1, FAM174A, IFIT3, SPP1, IRS2, SULT1A3, IFITM3, CDA, CCL24, LEPROTL1, SNTG2, SSPN, TNNT1, EPPK1, LOC100996598, PLCL2, IL6ST, NCK2, RNF157, FAM177A1, SORCS3, MFN2, CD300LB, KCNJ12, FAM13A, MYH3, SRGAP2B, TMEM63C, SIGLEC1, HAAO, EPSTI1, RAPGEF1, KIAA0513, CDO1, DDX60, CLEC4C, EPN2, PLCL1, FAM153A, IFI44L, MPZL1, ST6GALNAC1, TAS2R60, GATD3, NKX3-1, AIDA, SPRED2, SFMBT1, SLC4A5, TAF8, FBLN7, NET1, TNFRSF12A, CNOT6L, EPHA1, LAMC3, JDP2, RPRM, IFITM10, EPHX2, THBS1, LAIR2, TTN, PPP1R12B, TNFRSF21, PDK3, TIMD4, RCSD1, SERINC5, LOC102723475, MTUS1, MORN3, ERAP2, AGRN, SGIP1, SLC25A29, G0S2, ST3GAL1, HERC6, NSUN3, SFRP2, EEPD1, SLC67A2, EEIG1, CYP2D6, GPAT3, RUBCNL, IFI27, EPHB4, GREM2, SRBD1, OCM, CACNA1D, SYDE2, AEBP1, PRDM5, MTG2, MME, CYP2J2, SLC16A10, ZYG11B, IGSF9B, RCAN3, NOG, TBC1D7, DHX58, IRAG2, ZNF100, TMCC2, ALDH1A2, GYPE, CLEC4D, ABTB3, TRABD2A, MASTL, FAM3D, FLVCR1, CDC14A, CUEDC1, NDC80, TSPAN10, MX1, NEBL, PFKFB2, DHRS9, DAPK1, FGD4, HELZ2, TRMO, PPP4R4, KYNU, CERS3, SKI, AK5, SAP30, ARHGEF10, ADAM19, WLS, FAT1, LEF1, SMAP2, SAMD9L, KL, PTP4A1, SNN, LRRN3, SCML1, FAM3B, KIT, SLC35E3, ZNF462, ACTR3B, EDA, YJEFN3, LRRC7, ETV5, SESN3, EIF2AK2, C4BPA, GJB6, NR6A1, BATF2, SLC24A3, OSBPL6, KIR2DL4, SULT1A2, ANKRD55, DHX40, CNR1, FOXP1, BOLA2-SMG1P6, PDE7A, CRISPLD2, TNXB, ABCC5, NSUN4, DAPK2, AHSG, MAST4, LRRC75A, ZNF662, MYBPH, DGKA, ZSCAN23, ABCC11, CARS2, DTX4, GARRE1, AMDHD2, LMTK1, CYSLTR1, HIPK2, SNRK, PLAUR, PILRB, ITGA6, CTDP1, ZBTB16, CARMIL1, ABCA1, SARAF, TBCEL, SLC9B1, SIN3B, TMCC3, NRCAM, CEMIP2, SAMSN1, LAMP3, PARD6B, DSC1, CLXN, ARHGEF4, MMP28, PDE4B, GDF7, PDE3B, DOCK6, ERMAP, ATG2A, SNX9, RNF144B, TNFRSF4, RETREG1, MYO5C, UBXN10, MXRA8, CXCL16, C2CD5, SIGLEC12, RIMBP2, MEGF6, ERMN, TMEM131L, ADTRP, PLOD1, APBA1, TCEANC, C1orf226, FHIP1A, SMCHD1, TBC1D7-LOC100130357, ATXN7, CYP4F3, CLCN4, HPD, IFIT1, RNF144A, PPM1H, GTF2IRD1, POLB, GALNT5, FKBP5, IL11RA, NPAS2, ZCCHC2, IFI44, RHPN1, IL18R1, ZNF552, SDC2, STAT1, TSHZ2, NDST1, IVNS1ABP, SUSD3, CAMKK1, CDK14, IFIT2, SLC23A2, OR52K2, DCT, C20orf203, CADM4, RIGI, HSH2D, ACP6, RFLNB, ZMYND15, CACHD1, LGALS3BP, AMPD2, KCNQ1, ABCG1, LMO7, ZNF354A, HERC5, SYN1, GPC2
Column: Table_6.XLSX-SGT_dataset-UP
Caption: Click here for additional data file

Genes (371): RCVRN, ENPP5, CD24, MYO10, PNMT, ALDH4A1, SLC1A3, CLDND2, HENMT1, SYT11, CALCRL, JHY, LOC102724023, B4GALNT3, TMEM44, LRFN4, SDF2L1, HPGD, PZP, DTNA, SELENBP1, ADAM15, SPRY1, AJM1, COL9A2, PROK2, SBK1, CD99, YWHAH, IL2RB, AMOTL1, TMTC1, AKR1A1, CCR2, PHLDB2, DTHD1, NRG1, GLB1L2, MSC, VAMP5, ADGRG1, PCDH1, COL17A1, ARHGAP11A, DGKK, IL23R, CRTAM, MINPP1, TRPV3, PDCD1LG2, ZNG1F, FEZ1, H4C8, SCD, LUM, CSKMT, LIMA1, CYP19A1, UBE2J1, FZD2, OLIG1, DCLRE1A, FRMPD3, CCR5, PCDHGA10, ADRB2, RALGDS, EEF1AKMT3, HOPX, CD274, PRDM1, YWHAQ, CD8A, TARP, MYO3B, FAM131B, CCDC28B, CD244, DYNLL1, GPR34, LILRB1, LOC112268260, EPHX4, NIPA1, UCK2, LOC101927375, PTRH1, RPL3L, GZMH, SLC2A8, JAKMIP2, KLF4, GZMA, CCL5, FASLG, NECAB1, PHETA2, RAB11FIP5, CASP5, TBC1D3K, PTGER4, EIF5A2, CES1, RAP2A, GAS7, NCALD, TFEC, CD300H, C1orf21, EFNA5, RAB29, VSIG4, EOMES, KCNH3, PROKR2, GAS1, ADISSP, H3C7, NSG2, PCOLCE2, SLX1B, ANXA1, ASGR2, TACSTD2, MAD2L2, CX3CR1, AGAP1, FCER1A, KIAA1671, TMEM216, KIF21A, FCRL6, CTU1, SSBP4, HOXB9, ITGA9, PTCH1, ANXA2, ZNF683, CD101, GASK1B, UTS2, PLEKHF1, CALHM2, TOX, LDLR, CACNB3, CRYBB3, PRSS21, FUT4, NKG7, C1orf216, ZDHHC20, ZNF365, OSBPL5, NIPAL2, SLPI, STARD9, LENG9, FGD6, CHST14, MAK, ARHGEF10L, SOCS3, ATP2B4, MS4A3, SMIM35, TBX21, BARD1, SLC4A4, KLRG1, ABI3, TIPARP, ECT2, LRRC63, GAB3, PIK3R2, TGFBR3, ALDH1A1, MGST1, HCAR3, PAQR4, RGS3, C1QC, PPP5C, HCAR2, H1-5, LRRC70, SMAD7, ADGRG5, TRAM2, CDHR1, H3C12, CTSG, CDHR2, RFX2, NTSR1, DDX11, OTUD7A, AHSP, ZNF618, SNTB1, LRRC37A, HEATR4, CISD3, TLR5, VIT, MAP3K6, PAFAH2, SLC51A, LTA4H, PRRT4, ZG16B, SAMD3, APOBEC3G, ABCB1, CTSW, OAF, SIRAL2, INAVA, HCST, GPC1, CMKLR1, C1QA, PDGFD, PODN, RHOC, S100A10, HLA-DQB1, IDH2, MAP3K8, C12orf75, DUSP8, DHCR24, LAG3, KLRC2, KLRD1, S1PR3, NPTXR, ULBP3, S1PR5, TRIB3, THSD7A, BHLHE40, PLA2G15, GPBAR1, GNGT2, KCNMA1, CCDC122, CEP78, B4GALNT4, B3GAT1, TMEM9, SSBP3, NMUR1, MINAR1, ZNF853, LYAR, SCN5A, SLAMF7, TBX1, IFNG, ADAMTS2, RNASE1, ZNF221, KLRC3, SLC28A3, GPR68, FCGR1A, ITM2A, CDCA4, LGALS1, CLIC3, MANEAL, TMT1A, MS4A6A, POMC, NRG2, ANKRD28, TTC16, XBP1, SLC25A53, METTL24, GML, IL15RA, PRSS57, PPP2R2B, RUSC2, ADA, COX5A, MATK, OPN3, PTGDR, RASSF1, SPIN4, PDZD4, GTF2H2, OVCH1, SYNGR1, HLA-DQA1, GSTP1, DEFA3, HLA-DRB1, SDK1, RAVER2, PIGZ, SAMD15, PLAAT3, GABRR2, TSPAN4, XCL1, PYROXD2, SLC35G2, LRRC43, CD8B, CD320, RNASE2, DRAXIN, IGFBP7, SCN8A, CD160, ITPRIPL1, ACTA2, EMILIN2, TMEM147, SERPINB10, TPST2, G6PC3, PLEKHA5, PRADC1, IER5L, ANTKMT, RAB44, CASP7, ZNF600, CIMAP2, PPP1R26, NIBAN2, SLC27A3, PTGER2, C1QB, EFNA1, AKAP12, KLRC4, GFI1, XCL2, ATP8B4, ABHD15, FOXD1, PYHIN1, CCL4, GARNL3, CCDC107, H3C3, MVB12B, DPY19L1, SOX13, VANGL1, SLC27A1, ZNF608, RAP1GAP, PRR5L, RRM2, RHOU, APOBEC3H, CHST12, ITPRIPL2, GZMK, PLD3, RGS9, CPA3
Column: Table_6.XLSX-SGT_dataset-DOWN
Caption: Click here for additional data file

Paper: PMC9046674
